Paper: PMC12583649
Source: Rummagene, which extracts columns of genes from supplementary tables. Genes are given as human symbols even where the study used another organism, and not in the table's order.

Column: 41419_2025_8086_MOESM8_ESM.xlsx-Sup_Table_1-Supplementary_Table_1_Influence_of_key_differentially_acting_regulators_METex14Del_HGF_vs_resting_conditions
Genes (62): NOTCH3 LOXL2 SP100 SOX9 SALL1 MAGEA1 GRHL2 HOXD3 HOXD10 MYB FOXA1 HOXC10 FLI1 RUNX1 NR4A1 FOSL1 BNC1 S100A8 RARG AVPR2 ELF3 MECOM SP110 CCND1 HOXD13 HSF2 MAGEA2B ELK3 HMGA2 FOXF2 HOXD4 GLI3 DZIP1 SNAI2 ZNF43 SMAD3 TRIM29 HOXA4 AJUBA PAX6 IRF6 MSC TWIST1 NKX2-1 ZEB1 IFI27 WWTR1 ZNF257 SIX3 TEAD3 MYO6 ETS1 POU6F2 MNX1 TFAP2A HOXD9 TGFB1 CRABP2 MYT1 IRF9 MAGEA2 EPAS1

Column: 41419_2025_8086_MOESM11_ESM.xlsx-Sup_Table_4-Supplementary_Table_4_Mean_Influence_MI_of_regulators_in_DMSO_Capmatinib_or_Trametinib_treatment_under_HGF_stimulation_conditions
Genes (154): STAT6 ZNF804A SOX2 FOXA1 CDK5R1 MSC MYCL INSM1 NOTCH3 PRAME GLIS3 ZNF3 DPF1 FOXA2 PLCB1 HOXD8 ZNF608 IRF9 EGFR MEIS3 ZNF853 NR4A2 E2F2 GRHL2 FOXO6 ETV4 LMNA ZIK1 SIX2 ZFP30 OVOL1 PITX2 RBPMS TWIST2 SNCA MAGEA2B ZNF43 OVOL2 FOSL1 PTPN14 DLX1 MYT1L ST18 MYO6 LHX2 DACH1 POU2F2 DLX5 HSF2 SOX21 LMO2 YAP1 CCND1 NFKB2 ZNF704 FOXQ1 HOXC8 SOX11 SALL1 LEF1 ZSCAN30 NOTCH2 GATA3 ACTL6B PHF8 ZNF711 TESC GFI1 FOXG1 MNX1 TFEB IRF6 POU4F1 REPIN1 ZNF708 HMGA1 TNKS PSIP1 HOXA9 ZFP69B CBX2 FOXP2 S100A9 NKX2-1 DUSP26 BARX1 TBX18 ESRRG MYB FHL2 TSPYL2 HOXB8 TCF4 SYK NR0B1 NR4A1 MAGEA1 ZNF620 TGFB1I1 ARNT2 PAX5 NKX2-5 FLI1 PRMT6 JUNB DZIP1 BCL9L MSX2 BEX1 ZFP3 FGFR2 FOSL2 JDP2 DLX3 TFAP2C LOXL2 IRX2 SMAD3 CEBPB CREB3L4 HOXD11 ETS1 TRIM29 PPARG CRTC1 HOXA4 TWIST1 ZNF195 ZNF775 ZNF397 NFIX HOXB7 TBX3 SIX3 CITED1 MYT1 HOXD10 SALL2 DLX2 VGLL1 ZNF135 SETBP1 HES6 H3-3A AUTS2 FRK PROX1 ZNF664 CAMK4 KMT5C CBFA2T2 CBFA2T3 ZBED2 TLE2

Column: 41419_2025_8086_MOESM11_ESM.xlsx-Sup_Table_4-Unnamed_9
Genes (150): ELK3 ONECUT2 TRIM5 EGLN3 PHF21A ZEB1 NRG1 VDR FOS SPDEF HMGA2 ZNF93 DAB2 ZNF334 FLNA TBX1 LOXL3 GATA4 KLF6 SIM2 MAML3 ZNF714 EYA1 IRF1 SOX4 SOX7 SKAP1 CASZ1 ELF3 HOXD13 S100A8 EHF HOXA10 ARHGEF5 PARP10 SP100 NMI RARG SOX13 CRABP2 POU3F2 SGK1 ASCL1 KLF5 ATF7IP2 EPAS1 DLX6 JUP TGFB1 NFATC4 HOXC6 EGR1 ZNF300 HOXD3 SP4 TLE4 ZNF677 ZSCAN18 IRAK2 HOXA7 L3MBTL4 HNF1B SP110 ETV1 TFCP2L1 ZNF493 ZNF626 GLI3 ZNF532 AEBP1 MACROH2A2 TEAD3 ZNF512 CXXC4 MAGEA2 APBB1 BATF CDKN2B GRHL1 YBX2 RUNX2 CAVIN1 FOXF2 BARX2 TFAP2A BHLHE40 SNAI2 BCOR RELB NFE2L3 RUNX3 ZNF667 HOXC10 MAD2L2 ZNF821 PIR BNC1 TSHZ1 HIPK2 ZNF559 WWTR1 DRAP1 HEYL AJUBA PITX1 ZIC1 ATF5 ZNF513 ZNF439 ZFY SMAD9 ZNF516 TP73 AHR POU6F2 ZNF682 HOXD4 IKZF2 HOXB3 HOXC9 CCDC85B ZNF257 FOSB MITF BASP1 ZNF528 MECOM FGF2 PAX6 RUNX1 ISL1 MUC1 CLU IFI27 RORC TDG HOXD9 PID1 CHD7 TRIM22 PBX1 EBF4 ENG NPAS2 HOXB2 MESP1 HOXC13 HES1 ZEB2 TGIF2

Column: 41419_2025_8086_MOESM13_ESM.xlsx-Sup_Table_6-Supplementary_Table_6_Primers_sequences_used_for_qPCR
Genes (27): RAC2 SH2D5 ARHGAP22 CCND1 PTX3 CAVIN3 ABCA1 G0S2 CHGB SERPINE2 HMGA2 TSPAN5 NGEF FOSL1 COL13A1 ETS1 MMP1 SMAD3 KRTAP2-3 NOG VIM THBD RUNX1 ADAM19 SERPINA1 DCBLD2 LETM2
